Paper: PMC4959778
Source: Rummagene, which extracts columns of genes from supplementary tables. Genes are given as human symbols even where the study used another organism, and not in the table's order.

Column: ppat.1005772.s018.xlsx-Common-Common
Caption: key transcription factors of ISGF3 that mediates signaling of type I and III IFNs (**S2 Table**)  Excel workbook describing the transcriptional profiling analysis of SNRNP200 KD cells as presented in Fig 3.The workbook contains the raw data (expression fold change, gene list, Genemania network and function enrichment analysis) of the common gene subset from Fig 3B, of the SeV-specific gene subset from Fig 3C and of the IFNα-specific gene subset from Fig 3D.(XLSX)  Click here for additional data file
Genes (12): IFI6 IFIT1 SP110 IFITM1 PARP9 PGBDF OAS3 IRF9 BST2 IFIH1 IFIT3 DDX60

Column: ppat.1005772.s018.xlsx-unique_SEV-Unnamed_0
Genes (32): TM4SF20 IFIT2 HERC5 NFKBIA RFX6 AKNA OR51G1 OR8K5 OTOL1 SVOP DNAH12 DMRT1 TRPM6 KRT12 LCE6A TNFAIP3 IFNL1 OR5M3 S100A8 SPPL2B LRRTM2 HYDIN IYD ERAP2 FBXO6 SRL TCOF1 LRRC31 BIRC6 SOST EYS SIX6

Column: ppat.1005772.s018.xlsx-unique_IFNa-IFNa
Genes (28): NXPH3 EPSTI1 CIITA CD84 IFIT5 OAS1 NOVA2 PATE4 UBE2L6 C1QA KRTAP13-1 IKZF1 FDCSP TRIM21 DTX3L HIF3A MUCL3 KRTAP4-11 MUC12 IFI44L RHOB WNT10A STAC STAT1 EIF2AK2 ACVR1C RSAD2 PARP10
